Source: Rummagene, which extracts columns of genes from supplementary tables. Genes are given as human symbols even where the study used another organism, and not in the table's order.

Genes (96): DNAJB6, CTNNBL1, NUTF2, HNRNPL, HSPB1, PRPF40B, S100A1, SMNDC1, DHX15, NUP93, SFPQ, LSM5, SF3B6, PPIL1, PRNP, TCERG1, BAG3, HNRNPA3, ELAVL2, SRSF4, RCC1, CBLL1, HNRNPDL, POLR2A, METTL3, DNAJC1, SYNCRIP, MAGOH, RAN, STAU1, FUBP1, RBM14, RBM8A, ILF2, SART1, RPS19BP1, NUP98, CWC27, DDX5, PRPF3, SYMPK, LSM8, SF3B4, DNAJC8, SRSF1, SUMO3, PRKRA, USP25, SUB1, SNRPD1, DHX9, NONO, SRSF2, SF3B5, LIN28A, HSPA1B, CLK3, AGO2, NUDT21, SATB1, KPNA2, SNRNP27, HSPH1, TXNL4B, HNRNPA2B1, SRRM2, PPID, HNRNPUL1, TARDBP, KPNB1, C1QBP, NPM1, ALYREF, GTF2F2, THOC2, TPP2, IPO9, BAG2, SF3A3, XPO5, SNRPD2, HNRNPH1, HYPK, ARGLU1, HSPA1A, SNRPG, ILF3, NAA15, CCNL1, TSLIG3A, PSPC1, PPIL4, PCBP1, IPO4, RBM39, SNRPE
Column: jhd-11-jhd220538-s002.xlsx-Cluster_3-Unnamed_61
Caption: the functional consequence of the interaction. This Htt protein interaction data is compiled in **Supplementary Table 1**  Supplementary Table 1  Click here for additional data file

Genes (98): PRPF40A, RBM8A, EWSR1, NAA15, RBM14, CWC27, ALYREF, TCEA2, PPIH, PSPC1, TARDBP, CCNL1, HNRNPH1, HNRNPA2B1, SRSF4, SFPQ, SART1, SRSF2, THOC2, KPNA1, SNRPD1, SNRPE, XPO7, IPO4, HSPA1A, SRSF1, FUBP1, C1QBP, USP25, RBMX, RBM25, GTF2F2, NONO, HNRNPUL1, POLR2A, PRNP, DNAJB6, CWC15, SNRPF, NPM1, XPO5, HNRNPA3, LSM8, SRSF3, LIN28A, CTNNBL1, HSPA8, DNAJA3, TNPO2, TSLIG3A, SRRM2, CMAS, PRPF40B, S100A1, MAGOH, RPS19BP1, SATB1, LSM5, HSPA1L, AGO2, SNRPD2, PRPF4, SYNCRIP, PRKRA, BAG1, SYMPK, HNRNPA0, SUMO3, HNRNPA1, MCM3AP, METTL3, DNAJB1, NUP93, SNRPG, SOWAHC, RALY, RBM17, HNRNPK, SUB1, HSPA12A, ARGLU1, PCBP1, DHX15, SNRNP27, DNAJC1, ILF2, STAU1, ELAVL2, NUP153, DNAJC8, LSM10, PPID, DDX5, CSE1L, SF3B6, DNAJB2, RBM39, HSPH1
Column: jhd-11-jhd220538-s002.xlsx-Cluster_3-Unnamed_62
Caption: the functional consequence of the interaction. This Htt protein interaction data is compiled in **Supplementary Table 1**  Supplementary Table 1  Click here for additional data file

Genes (101): BAG2, ILF3, TNPO2, RALY, UBL5, HNRNPA0, SATB1, SMNDC1, PRNP, KPNB1, SFPQ, SUB1, RBM17, NPM1, SOWAHC, ILF2, HNRNPK, CCNL1, AGO2, SNRPD1, SNRPD2, SF3B6, STAU1, GTF2F2, ALYREF, HSPA8, RBM8A, RBM14, KPNA1, SRSF1, PRPF40A, PPIH, MAGOH, SRSF2, DNAJA3, DNAJB1, HNRNPH2, ELAVL2, NUP98, HSPH1, PCBP1, NUP153, HNRNPAB, SRSF4, HNRNPA2B1, NONO, SYMPK, DHX9, TAF15, POLR2A, HNRNPL, IPO7, RBM39, SUMO3, HSPB1, POLR2H, HSPA12A, RPS19BP1, EWSR1, CHTOP, LUC7L2, TXNL4A, TRAP1, BAG1, PPIL1, KPNA4, DNAJC8, SART1, KPNA2, TARDBP, HSPA9, SRSF3, SNRNP27, HNRNPH1, PRPF4, DHX15, HNRNPA1, S100A1, SNRPE, TPP2, XPO5, TCEA2, DDX5, RCC1, RBMX, C1QBP, SRRM2, HNRNPA3, HNRNPDL, THOC2, HSPA1A, RAN, PSPC1, PPIL4, ARGLU1, PRPF31, SSB, PRPF3, CWC15, MCM3AP, SF3A3
Column: jhd-11-jhd220538-s002.xlsx-Cluster_3-Unnamed_63
Caption: the functional consequence of the interaction. This Htt protein interaction data is compiled in **Supplementary Table 1**  Supplementary Table 1  Click here for additional data file

Genes (97): SART1, TCERG1, HSPA1A, MAGOH, DDX5, GTF2F2, CSE1L, DNAJC8, HSPA2, SRRM2, SRPK2, BAG1, SUB1, PRPF40B, HNRNPH2, SRSF2, PPID, HNRNPA0, RBM8A, SYMPK, TARDBP, RBMX, CELF1, PPIL1, LSM8, HNRNPUL1, ALYREF, EWSR1, SF3A3, NUP98, PSPC1, SF3B4, CBLL1, THOC2, NUDT21, RAN, SNRPD2, PCBP1, SMNDC1, ILF3, PRPF3, RCC1, DNAJC1, POLR2A, RALY, RBM39, ILF2, SRSF3, SNRNP27, KPNB1, RBM25, HNRNPA1, DHX15, METTL3, LUC7L2, RBM14, HSPB8, HNRNPDL, NPM1, DNAJB1, KPNA2, RPS19BP1, CCNL1, DHX9, TXNL4B, SRSF4, STIP1, XPO7, KPNA4, HSPA1B, SYNCRIP, LSM5, SF3B6, TPP2, SOWAHC, CWC22, PRNP, FUBP1, SNRPD1, SFPQ, SATB1, HSPH1, SUMO3, HNRNPL, BAG3, HNRNPA2B1, HNRNPA3, HSPA8, CWC27, TRAP1, SNRPF, NONO, ARGLU1, PPIL4, C1QBP, UBL5, PRPF31
Column: jhd-11-jhd220538-s002.xlsx-Cluster_3-Unnamed_64
Caption: the functional consequence of the interaction. This Htt protein interaction data is compiled in **Supplementary Table 1**  Supplementary Table 1  Click here for additional data file

Genes (104): HSPH1, ALYREF, RBM8A, KPNB1, AGO2, UBL5, SFPQ, HNRNPA3, HNRNPDL, PCBP1, LSM8, RBM17, CLK3, ILF3, TPP2, TCEA2, HNRNPA2B1, GTF2F2, LIN28A, SNRNP27, CMAS, DNAJC1, TARDBP, MBNL1, HNRNPUL1, PPID, PRPF4, RBM14, CWC27, NPM1, PRPF3, KPNA1, SRRM2, HNRNPA0, CTNNBL1, TNPO2, SSB, BAG3, SNRPE, SNRPD2, KPNA2, SF3B4, C1QBP, IPO4, RBMX, FUBP1, RBM25, POLR2H, LUC7L2, PSPC1, PRPF40B, HNRNPK, SYMPK, ELAVL2, TCERG1, PPIL4, SNRPF, NUP153, DHX9, SENP6, DNAJB6, ILF2, SATB1, XPO5, HSPA12A, SYNCRIP, SRSF4, HYPK, CBLL1, RALY, RPS19BP1, SF3A3, SRSF3, TXNL4A, SUMO3, DDX5, SART1, HSPA9, STIP1, NUP98, DHX15, DNAJC8, RBM39, CWC22, HSPA2, TSLIG3A, RAN, RCC1, HNRNPH2, TRAP1, SNRPD1, CCNL1, SF3B6, POLR2A, THOC2, KPNA4, HSPA1A, MAGOH, HSPA1B, HSPA8, SRPK2, GEMIN7, MCM3AP, CELF1
Column: jhd-11-jhd220538-s002.xlsx-Cluster_3-Unnamed_65
Caption: the functional consequence of the interaction. This Htt protein interaction data is compiled in **Supplementary Table 1**  Supplementary Table 1  Click here for additional data file

Genes (99): KPNA1, SYMPK, SNRPG, STIP1, HSPA2, RBM8A, DNAJB1, SRSF3, BAG3, KPNA2, DNAJB6, HSPA12A, SNRPF, DDX5, NUP153, IPO4, IPO9, RBM17, LSM8, NUP205, CWC27, RPS19BP1, CCNL1, RALY, MCM3AP, SNRPD1, SUB1, CELF1, PRPF31, C1QBP, SRSF4, ALYREF, HSPH1, HSPA1B, SNRNP27, SATB1, AGO2, KPNB1, PPIL4, HNRNPA2B1, RBMX, TARDBP, NPM1, PRPF3, SRPK2, SNRPD2, TNPO2, SRRM2, PCBP1, RBM39, HSPA9, SF3B6, CWC15, RBM25, DHX15, GTF2F2, TCEA2, HNRNPK, HNRNPH2, KPNA4, PRPF40B, ILF3, HSPA1A, DHX9, EWSR1, SUMO2, HNRNPDL, PRNP, PPID, TRAP1, S100A1, ARGLU1, XPO5, SMNDC1, DNAJC8, HSPA8, SRSF1, HSPA1L, THOC2, CHTOP, PPIL1, SNRPE, NONO, HNRNPA3, TSLIG3A, SF3B4, CMAS, HSPB1, SFPQ, POLR2A, NUP98, SART1, SF3A3, HNRNPA1, SUMO3, RBM14, RAN, POLR2H, ILF2
Column: jhd-11-jhd220538-s002.xlsx-Cluster_3-Unnamed_66
Caption: the functional consequence of the interaction. This Htt protein interaction data is compiled in **Supplementary Table 1**  Supplementary Table 1  Click here for additional data file

Genes (96): SRSF4, PPIL4, CHTOP, SNRNP27, PRPF4, DNAJC8, CMAS, NUP98, EWSR1, HNRNPK, SRSF1, TSLIG3A, DNAJC1, SUMO2, POLR2A, SF3B5, SNRPG, HNRNPH1, LSM10, PRPF40B, GEMIN7, SRPK2, RBM25, WBP4, STIP1, DDX5, CSE1L, POLR2H, IPO4, ILF3, UBL5, HNRNPH2, PCBP1, LSM5, LIN28A, AGO2, RALY, SUB1, HNRNPDL, NAA15, RBM8A, TXNL4B, ALYREF, PRNP, HSPA2, SENP6, PPID, HNRNPA2B1, METTL3, SRRM2, CCNL1, PRPF40A, RPS19BP1, XPO5, SUMO3, SF3B6, HSPA8, HSPA1A, TARDBP, RBM14, DNAJB1, HSPB8, SNRPD2, PRPF3, ARGLU1, BAG3, C1QBP, TPP2, SOWAHC, BAG2, ILF2, CELF1, DHX9, HSPB1, NONO, SMNDC1, CBLL1, S100A1, SFPQ, GTF2F2, SF3A3, SATB1, CTNNBL1, IPO7, SNRPE, CWC15, PRPF31, SYMPK, RBM39, DHX15, NUP205, LSM8, KPNA4, NUDT21, SRSF2, NPM1
Column: jhd-11-jhd220538-s002.xlsx-Cluster_3-Unnamed_67
Caption: the functional consequence of the interaction. This Htt protein interaction data is compiled in **Supplementary Table 1**  Supplementary Table 1  Click here for additional data file

Genes (90): HNRNPK, RBMX, SFPQ, STAU1, WBP4, PPIL4, SRSF2, HSPA1A, TSLIG3A, HSPA12A, POLR2A, ELAVL2, IPO7, POLR2H, CMAS, UBL5, NUP98, CWC22, DHX15, SF3B6, SF3B4, IPO4, SUMO2, HNRNPA2B1, SYNCRIP, HSPA8, MAGOH, HSPA9, PPIH, TCERG1, IPO9, RBM39, PRPF4, MCM3AP, ALYREF, SENP6, GTF2F2, NPM1, RALY, HSPH1, SNRPG, PRPF3, CBLL1, STIP1, SRSF3, HNRNPDL, CWC27, PPID, SMNDC1, HSPA2, CHTOP, THOC2, RPS19BP1, SATB1, DNAJB6, PCBP1, ILF3, PRPF40A, DNAJB1, CTNNBL1, DDX5, RBM14, RCC1, SF3A3, S100A1, RBM8A, SYMPK, LSM5, TARDBP, SRSF1, HNRNPH1, LSM8, CWC15, TXNL4A, DNAJC8, XPO5, RBM17, TCEA2, SNRPD1, PPIL1, HNRNPH2, HSPA1B, NAA15, TPP2, SOWAHC, NONO, SUMO3, METTL3, SRSF4, RAN
Column: jhd-11-jhd220538-s002.xlsx-Cluster_3-Unnamed_68
Caption: the functional consequence of the interaction. This Htt protein interaction data is compiled in **Supplementary Table 1**  Supplementary Table 1  Click here for additional data file

Genes (94): SNRPD2, SRSF2, SF3B4, HNRNPA0, SNRPF, KPNA1, FUBP1, TXNL4B, RBM17, DNAJB6, NUP98, POLR2A, HNRNPAB, STAU1, SRSF4, MAGOH, DNAJB1, DNAJC8, PPID, ILF3, HYPK, SOWAHC, SUMO2, CMAS, UBL5, SUMO3, RBM14, SNRNP27, CHTOP, BAG2, ALYREF, IPO4, PRPF40B, LSM8, CWC27, PRNP, IPO9, NONO, SYMPK, SLC2A13, SMNDC1, RALY, HSPA1B, SF3A3, RAN, TRAP1, HNRNPA1, ELAVL2, HNRNPH2, CWC15, NPM1, PRPF3, DNAJC1, CTNNBL1, PSPC1, SRRM2, SUB1, NAA15, CCNL1, BAG1, HSPA1A, HSPA9, PCBP1, HSPA1L, ILF2, PRPF4, THOC2, RBMX, SENP6, HSPA12A, HNRNPA2B1, MCM3AP, WBP4, HSPB1, SSB, XPO7, PPIL1, GTF2F2, DHX15, S100A1, RPS19BP1, HNRNPK, HSPH1, SRSF3, NUDT21, RBM39, SFPQ, PPIL4, SRPK2, SF3B5, RBM8A, TSLIG3A, SATB1, TXNL4A
Column: jhd-11-jhd220538-s002.xlsx-Cluster_3-Unnamed_69
Caption: the functional consequence of the interaction. This Htt protein interaction data is compiled in **Supplementary Table 1**  Supplementary Table 1  Click here for additional data file

Genes (93): PRPF3, LIN28A, HSPH1, SYMPK, EWSR1, USP25, HSPA9, PRPF40B, SMNDC1, SRSF3, RPS19BP1, CHTOP, PPIH, NAA15, SENP6, MAGOH, RCC1, DNAJC8, ILF3, RBM8A, CWC27, RBMX, TXNL4B, SNRPD2, TRAP1, PPID, SNRPG, RBM39, HSPA1L, SFPQ, WBP4, NUDT21, IPO7, SOWAHC, SF3B4, FUBP1, RBM17, BAG1, XPO7, ARGLU1, HSPA1A, HSPA2, HNRNPA2B1, LSM8, UBL5, PRNP, PRPF4, HSPB8, METTL3, CMAS, CCNL1, IPO9, PPIL4, HYPK, TCERG1, RBM14, HNRNPH1, BAG2, SRSF2, KPNA1, XPO5, HSPA8, TXNL4A, HSPB1, AGO2, KPNB1, HNRNPAB, RBM25, LSM5, HNRNPA0, DHX9, SF3B5, SATB1, ILF2, CELF1, SNRNP27, ALYREF, SYNCRIP, HNRNPA1, MCM3AP, SF3B6, HNRNPDL, GTF2F2, PPIL1, TARDBP, IPO4, SSB, SUB1, SNRPD1, CTNNBL1, PCBP1, GEMIN7, SUMO3
Column: jhd-11-jhd220538-s002.xlsx-Cluster_3-Unnamed_70
Caption: the functional consequence of the interaction. This Htt protein interaction data is compiled in **Supplementary Table 1**  Supplementary Table 1  Click here for additional data file

Genes (90): SNRPD1, SNRPG, SNRPF, PRPF3, SENP6, SNRPD2, ILF2, RBM39, LIN28A, SRSF4, CELF1, C1QBP, KPNA1, PPIL4, HNRNPK, HNRNPA1, LSM8, AGO2, PPIL1, CTNNBL1, RALY, NPM1, TSLIG3A, ELAVL2, IPO7, SF3B4, PRKRA, BAG3, FUBP1, CWC22, NONO, HNRNPDL, SRSF1, TPP2, PPID, SMNDC1, NUP205, SRPK2, HSPH1, STIP1, SUB1, POLR2H, SRSF3, HNRNPAB, ILF3, DNAJB1, CCNL1, GTF2F2, SOWAHC, NUP98, GEMIN7, RPS19BP1, HYPK, STAU1, SRSF2, HSPA1A, SUMO3, SYNCRIP, HSPA1L, UBL5, RBM14, EWSR1, SYMPK, XPO7, HSPA12A, HSPA1B, SF3B6, CWC27, HSPA2, BAG2, KPNB1, TCEA2, SRRM2, RBM8A, ARGLU1, RBM25, SART1, MAGOH, HNRNPA2B1, XPO5, NUP153, DHX9, TARDBP, TCERG1, PSPC1, PCBP1, RBM17, LSM5, HNRNPA0, CMAS
Column: jhd-11-jhd220538-s002.xlsx-Cluster_3-Unnamed_71
Caption: the functional consequence of the interaction. This Htt protein interaction data is compiled in **Supplementary Table 1**  Supplementary Table 1  Click here for additional data file

Genes (84): THOC2, SENP6, GTF2F2, RBM14, IPO7, HSPA9, SOWAHC, FUBP1, KPNA1, UBL5, CCNL1, DHX9, DNAJC8, PSPC1, HNRNPDL, PPIL4, SF3B6, PRKRA, RBM17, NPM1, SF3B4, HNRNPA1, TCEA2, SRSF3, EWSR1, PRNP, PRPF40B, ARGLU1, SNRNP27, IPO4, SFPQ, SNRPD1, LUC7L2, SYNCRIP, MCM3AP, TCERG1, SF3B5, C1QBP, STAU1, HNRNPA0, SNRPG, CTNNBL1, TARDBP, DNAJB1, TXNL4B, SRPK2, SSB, NAA15, RBM25, XPO7, WBP4, RBM8A, TPP2, TSLIG3A, DDX5, MAGOH, SNRPD2, DNAJC1, SUMO2, NONO, STIP1, RAN, PCBP1, CWC27, HSPA1A, HSPA1B, METTL3, ILF3, HNRNPA2B1, ELAVL2, LIN28A, SYMPK, SMNDC1, CWC15, SRSF4, RBM39, DNAJB2, CHTOP, POLR2H, PPID, TXNL4A, RALY, BAG3, BAG1
Column: jhd-11-jhd220538-s002.xlsx-Cluster_3-Unnamed_72
Caption: the functional consequence of the interaction. This Htt protein interaction data is compiled in **Supplementary Table 1**  Supplementary Table 1  Click here for additional data file

Genes (82): TXNL4B, DNAJB1, TSLIG3A, HSPA12A, PPIH, RBM17, HSPA9, SRSF4, RPS19BP1, TRAP1, NPM1, HSPA1L, KPNA1, NAA15, HNRNPK, HSPA1A, PRNP, BAG2, DDX5, PRPF3, RAN, HNRNPA1, AGO2, SUB1, SRPK2, SYNCRIP, CHTOP, SF3B6, XPO5, SNRNP27, SRSF2, TXNL4A, HNRNPA0, PRPF4, SNRPD2, S100A1, SLC2A13, XPO7, SFPQ, RBM14, RBM8A, RALY, SMNDC1, PPIL4, LSM8, SF3B4, UBL5, SNRPG, RCC1, HNRNPA3, CMAS, DHX15, CTNNBL1, BAG1, NONO, CWC15, TPP2, POLR2A, CCNL1, SYMPK, HNRNPDL, TCEA2, SF3B5, HSPH1, RBMX, SUMO2, HNRNPAB, STIP1, ARGLU1, PCBP1, FUBP1, EWSR1, SRSF1, USP25, KPNB1, RBM39, LUC7L2, WBP4, SOWAHC, RBM25, HNRNPA2B1, DHX9
Column: jhd-11-jhd220538-s002.xlsx-Cluster_3-Unnamed_73
Caption: the functional consequence of the interaction. This Htt protein interaction data is compiled in **Supplementary Table 1**  Supplementary Table 1  Click here for additional data file

Genes (92): CHTOP, GTF2F2, SF3B5, DNAJC1, CTNNBL1, CWC15, SENP6, PPIH, HSPB8, SRSF1, RBM14, C1QBP, NUP153, RBM39, NONO, SART1, PRPF4, HSPA1L, MAGOH, KPNB1, PRPF3, WBP4, RBM25, TAF15, SMNDC1, MCM3AP, ARGLU1, RBM8A, SYNCRIP, SRSF2, DNAJC8, HYPK, HNRNPA3, GEMIN7, IPO7, TPP2, SNRPD2, CCNL1, PRNP, TSLIG3A, SRRM2, ILF2, CELF1, SRSF3, RALY, NPM1, METTL3, SF3B6, DHX9, AGO2, DNAJB2, RCC1, HSPH1, HNRNPA1, HNRNPK, SF3B4, NUDT21, SLC2A13, SUMO3, DHX15, S100A1, SNRNP27, LIN28A, CWC27, HNRNPAB, TARDBP, SRPK2, HSPA1A, POLR2A, HSPA8, SRSF4, PPIL1, BAG3, HSPA1B, TCERG1, SYMPK, RBMX, PRPF40A, HSPA2, RBM17, PPIL4, STAU1, UBL5, SATB1, SFPQ, CWC22, SUB1, PCBP1, THOC2, SNRPF, SNRPE, NAA15
Column: jhd-11-jhd220538-s002.xlsx-Cluster_3-Unnamed_74
Caption: the functional consequence of the interaction. This Htt protein interaction data is compiled in **Supplementary Table 1**  Supplementary Table 1  Click here for additional data file

Genes (86): SFPQ, SUB1, THOC2, SNRPG, BAG2, KPNA1, HNRNPA0, SNRPD1, DHX9, RBM8A, DNAJB2, RBMX, ARGLU1, KPNA4, CWC15, SRSF2, SMNDC1, HSPH1, STRBP, HNRNPA3, SYMPK, SNRNP27, LIN28A, SF3B5, XPO5, IPO7, SRSF4, SRPK2, CWC22, DNAJC1, SATB1, NUDT21, NAA15, RBM25, RALY, HNRNPDL, PPIL1, PCBP1, NUP98, HSPA9, HNRNPK, HSPA2, CSE1L, RAN, PRPF3, RBM14, LSM10, NONO, PPID, MCM3AP, CHTOP, TPP2, C1QBP, PSPC1, SOWAHC, HSPB8, SRSF1, BAG3, TXNL4B, DDX5, SART1, SF3B4, MAGOH, CTNNBL1, TARDBP, FUBP1, RCC1, NPM1, SNRPD2, TCERG1, HSPA1L, CCNL1, RBM17, HNRNPA1, POLR2A, DNAJB1, HSPA12A, SYNCRIP, LSM8, HYPK, HSPA1B, SSB, HSPA1A, SNRPE, HSPA8, EWSR1
Column: jhd-11-jhd220538-s002.xlsx-Cluster_3-Unnamed_75
Caption: the functional consequence of the interaction. This Htt protein interaction data is compiled in **Supplementary Table 1**  Supplementary Table 1  Click here for additional data file

Genes (84): RBM17, RAN, LSM8, SRSF1, MBNL1, EWSR1, WBP4, TCERG1, SNRPF, HNRNPA1, KPNA1, HSPA1L, NUP98, CWC15, TSLIG3A, IPO4, SNRNP27, ARGLU1, CWC22, PCBP1, HNRNPK, PPIL4, RCC1, DNAJB2, PRPF4, SRPK2, SF3A3, HSPA1B, DNAJB1, RBM8A, TPP2, FUBP1, TXNL4A, CWC27, RBM25, POLR2A, HNRNPH2, HSPB8, NONO, HNRNPA3, DHX9, RBMX, LSM10, SFPQ, SNRPG, TARDBP, SYNCRIP, SENP6, METTL3, HYPK, PPIL1, DNAJC1, S100A1, TXNL4B, SF3B6, HSPH1, MAGOH, SRSF2, RALY, XPO5, TCEA2, HNRNPDL, DNAJC8, SUB1, DHX15, HSPA1A, PRNP, PSPC1, THOC2, HNRNPA2B1, DDX5, HNRNPA0, SNRPE, PRPF40B, SNRPD2, SNRPD1, PPID, HNRNPH1, PRPF3, RBM14, NUP153, POLR2H, BAG3, ILF2
Column: jhd-11-jhd220538-s002.xlsx-Cluster_3-Unnamed_76
Caption: the functional consequence of the interaction. This Htt protein interaction data is compiled in **Supplementary Table 1**  Supplementary Table 1  Click here for additional data file

Genes (85): AGO2, TCEA2, SNRPD2, CMAS, CWC22, THOC2, HSPA8, RBM25, PRPF40B, GEMIN7, PPIH, PCBP1, FUBP1, RBM14, STIP1, HNRNPK, DHX9, POLR2A, KPNA2, RBM8A, UBL5, HSPA9, RBM17, HNRNPA2B1, TAF15, SF3B4, SRSF1, CHTOP, HSPB8, CWC27, TCERG1, TRAP1, PPIL1, SYNCRIP, RAN, SF3B6, SRSF3, SYMPK, DNAJB2, SSB, IPO7, HNRNPA1, MAGOH, ILF3, HNRNPDL, CCNL1, LIN28A, HSPH1, METTL3, PPID, TXNL4B, SRPK2, SNRPE, SNRPF, DNAJC1, CELF1, BAG3, LSM10, PRNP, LSM8, SF3A3, SMNDC1, HSPA12A, XPO5, MBNL1, TPP2, DHX15, NUP205, HYPK, PRPF4, CSE1L, SRRM2, ALYREF, KPNA1, TSLIG3A, TARDBP, CWC15, HSPA1A, MCM3AP, USP25, SRSF4, PRPF3, PSPC1, LUC7L2, ARGLU1
Column: jhd-11-jhd220538-s002.xlsx-Cluster_3-Unnamed_77
Caption: the functional consequence of the interaction. This Htt protein interaction data is compiled in **Supplementary Table 1**  Supplementary Table 1  Click here for additional data file

Genes (81): SF3B6, STIP1, NUP98, SATB1, RAN, TSLIG3A, PCBP1, RBM17, IPO7, HSPA1L, SYNCRIP, TARDBP, TPP2, HSPB8, TAF15, HNRNPDL, METTL3, SLC2A13, NUP153, TXNL4B, DNAJB2, MCM3AP, NONO, S100A1, PRPF4, LUC7L2, CCNL1, PPIL1, PPIL4, IPO4, PPIH, CHTOP, DHX9, SSB, FUBP1, TXNL4A, SNRPD2, SRSF1, HNRNPA2B1, SRSF2, RBM25, SMNDC1, STAU1, SFPQ, SF3B4, SNRPE, HSPA8, ARGLU1, HNRNPH2, RBMX, ALYREF, SYMPK, NUDT21, ILF3, SUB1, BAG2, SRSF4, SF3B5, HNRNPA0, PPID, AGO2, NAA15, KPNA1, SART1, WBP4, HNRNPA1, CMAS, LSM10, SRSF3, HSPA2, SNRNP27, DNAJB1, DNAJC1, PSPC1, TCEA2, EWSR1, PRNP, RBM8A, BAG3, SRPK2, POLR2H
Column: jhd-11-jhd220538-s002.xlsx-Cluster_3-Unnamed_78
Caption: the functional consequence of the interaction. This Htt protein interaction data is compiled in **Supplementary Table 1**  Supplementary Table 1  Click here for additional data file

Genes (79): NUDT21, TCEA2, CCNL1, SF3B6, SNRNP27, LSM8, NUP98, SNRPD1, RBMX, HNRNPA0, ARGLU1, SSB, PRPF40B, PRPF4, HYPK, ILF2, SATB1, CELF1, S100A1, SYMPK, CTNNBL1, RALY, NAA15, RBM8A, SRSF2, HNRNPA3, NPM1, SFPQ, SF3B4, GEMIN7, TCERG1, ALYREF, PCBP1, PRPF3, SRSF1, DHX9, HNRNPA1, CWC27, RPS19BP1, SMNDC1, CHTOP, RCC1, HNRNPK, DNAJB2, MAGOH, SOWAHC, LIN28A, SRPK2, AGO2, EWSR1, SART1, HSPH1, LUC7L2, BAG3, PPIL4, TXNL4B, PPIL1, TPP2, DNAJC1, PRNP, POLR2A, METTL3, TSLIG3A, SENP6, XPO5, SF3B5, SRSF4, SNRPE, SNRPG, SRSF3, POLR2H, RAN, SYNCRIP, PPID, NONO, HNRNPA2B1, THOC2, MBNL1, SF3A3
Column: jhd-11-jhd220538-s002.xlsx-Cluster_3-Unnamed_79
Caption: the functional consequence of the interaction. This Htt protein interaction data is compiled in **Supplementary Table 1**  Supplementary Table 1  Click here for additional data file

Genes (77): ILF3, CCNL1, NPM1, TCEA2, NUDT21, ILF2, HNRNPDL, NUP205, RCC1, ARGLU1, TPP2, POLR2H, SLC2A13, CMAS, DNAJB1, SRSF2, PRPF3, RBMX, RBM17, SMNDC1, LUC7L2, PRNP, SFPQ, SNRPD1, SRPK2, DNAJC1, PPIL1, HNRNPK, SRSF1, SYNCRIP, MBNL1, IPO4, SNRPD2, AGO2, STRBP, XPO5, RALY, BAG2, CELF1, GTF2F2, DHX9, SF3B4, THOC2, UBL5, METTL3, EWSR1, SNRPG, SSB, SNRPE, SRRM2, PPID, HNRNPH1, NAA15, MCM3AP, RBM25, FUBP1, STAU1, DNAJB2, LIN28A, POLR2A, CSE1L, CHTOP, HSPA9, KPNA4, WBP4, SRSF3, TARDBP, MAGOH, GEMIN7, TXNL4B, PRPF40B, DNAJC8, SRSF4, HNRNPA1, KPNA1, SENP6, ALYREF
Column: jhd-11-jhd220538-s002.xlsx-Cluster_3-Unnamed_80
Caption: the functional consequence of the interaction. This Htt protein interaction data is compiled in **Supplementary Table 1**  Supplementary Table 1  Click here for additional data file

Genes (84): NPM1, PPIL4, WBP4, CSE1L, SNRNP27, HSPA12A, BAG3, HSPH1, FUBP1, CHTOP, PSPC1, PRPF40A, SNRPF, DNAJB2, POLR2A, MCM3AP, KPNA2, CWC15, HNRNPDL, PCBP1, HSPB8, SRSF3, USP25, PRKRA, CMAS, SUMO2, HNRNPA1, SF3A3, SNRPD2, S100A1, NONO, CELF1, RAN, SRPK2, RPS19BP1, NAA15, BAG2, RBM25, SRRM2, RBMX, XPO7, GTF2F2, DHX9, HNRNPA2B1, PRPF4, SATB1, STIP1, DNAJC1, SNRPD1, SFPQ, SOWAHC, SENP6, CWC22, TPP2, SRSF2, LSM8, NUP153, SNRPG, LSM10, STAU1, THOC2, HSPA2, SRSF1, TXNL4A, SYNCRIP, LUC7L2, SSB, ARGLU1, HNRNPK, HNRNPH2, CWC27, TXNL4B, SUB1, CCNL1, HYPK, MAGOH, HSPA9, PRPF3, METTL3, TSLIG3A, SYMPK, PRNP, SF3B4, SF3B6
Column: jhd-11-jhd220538-s002.xlsx-Cluster_3-Unnamed_81
Caption: the functional consequence of the interaction. This Htt protein interaction data is compiled in **Supplementary Table 1**  Supplementary Table 1  Click here for additional data file

Genes (81): HNRNPDL, HNRNPA1, BAG3, SRSF1, SNRPD2, SF3B5, HNRNPA2B1, RBM8A, TPP2, TXNL4B, HSPA12A, SUB1, HNRNPAB, STIP1, SF3B4, NUP205, EWSR1, ILF3, ALYREF, FUBP1, SNRPE, PRPF3, STAU1, HSPH1, NUDT21, CELF1, NPM1, TRAP1, TCERG1, KPNA2, CWC22, CTNNBL1, RBMX, XPO5, SNRPD1, HSPA9, SYNCRIP, METTL3, BAG2, GEMIN7, LSM10, CWC15, TXNL4A, HNRNPK, SUMO2, SENP6, ILF2, UBL5, TARDBP, SLC2A13, POLR2H, PPIH, HNRNPH1, SRRM2, SNRPG, SSB, DNAJC1, GTF2F2, SATB1, PRPF4, PPIL1, RBM39, DHX9, SYMPK, HNRNPH2, SRSF3, SNRPF, LUC7L2, SRSF2, DNAJB2, POLR2A, LSM8, MAGOH, SMNDC1, CHTOP, RBM25, PCBP1, SRSF4, CWC27, ARGLU1, THOC2
Column: jhd-11-jhd220538-s002.xlsx-Cluster_3-Unnamed_82
Caption: the functional consequence of the interaction. This Htt protein interaction data is compiled in **Supplementary Table 1**  Supplementary Table 1  Click here for additional data file

Genes (79): LSM8, POLR2A, PCBP1, TPP2, SF3B4, HNRNPAB, RBM25, WBP4, EWSR1, METTL3, SUB1, CWC15, SENP6, NONO, MAGOH, ILF2, TXNL4B, PPID, CELF1, THOC2, USP25, SNRPG, LIN28A, FUBP1, TARDBP, HSPB8, SART1, RPS19BP1, PPIL4, DNAJB2, TXNL4A, ILF3, SRPK2, BAG2, MCM3AP, SNRNP27, CWC27, AGO2, SSB, PRPF4, DHX9, CSE1L, HNRNPA3, CWC22, HNRNPH1, HNRNPK, TCERG1, IPO7, SATB1, DNAJC8, HSPA9, IPO4, GTF2F2, LUC7L2, SF3A3, SFPQ, SRSF1, SNRPE, GEMIN7, TSLIG3A, SNRPD2, PSPC1, CHTOP, BAG3, SYMPK, NUP153, SRRM2, SNRPD1, HSPA1A, RBM17, DNAJC1, HNRNPA1, HSPA1B, SRSF2, RALY, NUDT21, KPNA1, STAU1, CCNL1
Column: jhd-11-jhd220538-s002.xlsx-Cluster_3-Unnamed_83
Caption: the functional consequence of the interaction. This Htt protein interaction data is compiled in **Supplementary Table 1**  Supplementary Table 1  Click here for additional data file

Genes (83): HSPH1, HSPA12A, SMNDC1, HNRNPDL, HSPA1L, RBMX, KPNA1, TSLIG3A, USP25, SOWAHC, HSPA1B, PRNP, SRSF1, SF3A3, RBM14, CSE1L, FUBP1, TCERG1, HSPB8, SUMO2, PRPF3, DNAJC1, SENP6, SUMO3, MAGOH, ILF2, SNRNP27, SLC2A13, CWC22, SF3B5, EWSR1, NUDT21, ILF3, MCM3AP, HNRNPH2, SNRPD2, STAU1, XPO5, HNRNPA2B1, SNRPE, METTL3, DNAJB2, SNRPD1, TRAP1, PPID, SF3B4, PSPC1, PPIL4, RALY, SUB1, BAG3, DHX9, RPS19BP1, NONO, IPO4, RCC1, NUP205, HNRNPA0, SSB, HSPA9, PCBP1, SATB1, HSPA1A, LUC7L2, RAN, MBNL1, SYMPK, CCNL1, GEMIN7, CELF1, LSM8, LIN28A, PPIL1, TXNL4A, ARGLU1, CWC15, POLR2H, SRSF2, STIP1, THOC2, DNAJC8, SRRM2, SF3B6
Column: jhd-11-jhd220538-s002.xlsx-Cluster_3-Unnamed_84
Caption: the functional consequence of the interaction. This Htt protein interaction data is compiled in **Supplementary Table 1**  Supplementary Table 1  Click here for additional data file

Genes (79): HSPA1A, HSPA9, ILF3, BAG3, TPP2, CWC15, RPS19BP1, WBP4, RBM17, RCC1, KPNA1, HNRNPH1, PCBP1, SUB1, METTL3, MCM3AP, SNRPG, GTF2F2, SRSF2, SF3B4, NONO, FUBP1, SNRNP27, TRAP1, CWC22, EWSR1, SNRPD1, LSM8, TCERG1, SMNDC1, HSPA2, NUP153, SF3B6, RBM39, SART1, SYMPK, XPO5, TARDBP, TCEA2, CELF1, HNRNPAB, GEMIN7, HNRNPDL, SSB, TXNL4B, DNAJC1, DNAJB2, RALY, MAGOH, CCNL1, HNRNPA3, ILF2, HNRNPA2B1, SRSF1, PRKRA, SLC2A13, HSPA12A, DNAJC8, PPID, SF3B5, SNRPF, SUMO2, NAA15, LUC7L2, RBMX, SOWAHC, HSPB8, NUDT21, HNRNPH2, STIP1, RBM25, ARGLU1, PRPF4, PRPF40A, MBNL1, SRSF4, XPO7, RBM14, AGO2
Column: jhd-11-jhd220538-s002.xlsx-Cluster_3-Unnamed_85
Caption: the functional consequence of the interaction. This Htt protein interaction data is compiled in **Supplementary Table 1**  Supplementary Table 1  Click here for additional data file

Genes (81): SNRPD1, RCC1, PPIL1, HSPB8, RBM39, HNRNPDL, RALY, HNRNPK, CWC15, HSPH1, SF3A3, PPIL4, NONO, HNRNPA3, SYNCRIP, HSPA2, SNRPG, ILF2, SSB, GTF2F2, SF3B5, SUMO2, SRSF4, POLR2H, UBL5, PPIH, SLC2A13, SUB1, NPM1, IPO9, LSM8, TCERG1, WBP4, STAU1, POLR2A, RBMX, MCM3AP, CHTOP, THOC2, AGO2, SNRPD2, PRNP, KPNA1, PPID, PCBP1, TXNL4B, HSPA1B, TCEA2, CSE1L, NAA15, SRPK2, DNAJC8, LUC7L2, LIN28A, NUDT21, XPO5, TAF15, SF3B4, PSPC1, SRRM2, SMNDC1, ILF3, TRAP1, CWC22, RBM8A, HNRNPH2, MAGOH, DNAJC1, MBNL1, RBM14, NUP153, HNRNPAB, CCNL1, HYPK, IPO4, TXNL4A, SFPQ, SF3B6, TPP2, CWC27, CELF1
Column: jhd-11-jhd220538-s002.xlsx-Cluster_3-Unnamed_86
Caption: the functional consequence of the interaction. This Htt protein interaction data is compiled in **Supplementary Table 1**  Supplementary Table 1  Click here for additional data file

Genes (75): SF3B6, SRSF2, NUP205, GEMIN7, PPIL4, HNRNPAB, NPM1, LIN28A, RBMX, SOWAHC, HSPA1A, TXNL4B, HNRNPH2, MBNL1, DNAJC8, HSPB8, BAG3, TARDBP, SNRPD1, TCERG1, PRNP, SNRPE, HNRNPK, METTL3, NUDT21, KPNA1, SNRPD2, SART1, WBP4, TCEA2, SRRM2, CWC27, SNRPF, SNRNP27, CCNL1, LUC7L2, NAA15, CELF1, SF3B5, HNRNPA1, PPIL1, LSM8, CWC15, HNRNPA3, TRAP1, PRPF3, MCM3AP, SYMPK, RBM8A, NUP153, HNRNPH1, ILF3, POLR2A, THOC2, S100A1, HSPH1, SYNCRIP, SSB, SUMO2, SRSF4, PCBP1, ALYREF, DNAJB1, SFPQ, PPID, ILF2, SNRPG, HNRNPDL, SLC2A13, POLR2H, TAF15, SF3B4, HNRNPA2B1, SRSF1, CHTOP
Column: jhd-11-jhd220538-s002.xlsx-Cluster_3-Unnamed_87
Caption: the functional consequence of the interaction. This Htt protein interaction data is compiled in **Supplementary Table 1**  Supplementary Table 1  Click here for additional data file

Genes (76): PRPF3, XPO5, KPNA1, ARGLU1, RALY, RBM14, DNAJC1, SATB1, HNRNPA0, PRNP, EWSR1, STRBP, POLR2A, SNRPG, HNRNPDL, CWC15, METTL3, TXNL4B, HSPA1B, SYMPK, RBMX, SOWAHC, AGO2, NAA15, CELF1, SF3B6, SNRPE, CWC27, SSB, HNRNPAB, HSPH1, SF3B4, HNRNPH2, HSPA12A, HNRNPA3, RBM25, USP25, CHTOP, IPO7, RAN, HSPA1L, SNRPD1, GEMIN7, DNAJC8, MCM3AP, LUC7L2, LSM8, HNRNPK, PCBP1, ILF2, SLC2A13, RPS19BP1, NUDT21, SRSF4, NPM1, SFPQ, TARDBP, THOC2, ILF3, POLR2H, DHX9, PPIL4, PPID, RBM39, NONO, BAG3, PSPC1, SNRPD2, TCEA2, HNRNPH1, SRRM2, MAGOH, HNRNPA1, HSPB8, MBNL1, SRSF2
Column: jhd-11-jhd220538-s002.xlsx-Cluster_3-Unnamed_88
Caption: the functional consequence of the interaction. This Htt protein interaction data is compiled in **Supplementary Table 1**  Supplementary Table 1  Click here for additional data file

Genes (79): NAA15, SLC2A13, CSE1L, RALY, HSPB8, STIP1, UBL5, RBM8A, PSPC1, CHTOP, DNAJC8, PRNP, SNRPF, RBM14, RBMX, CWC15, HSPA1A, HNRNPA2B1, SRSF2, RBM39, SNRPD2, RCC1, NPM1, DHX9, SF3B4, TSLIG3A, HSPA1B, TARDBP, MAGOH, USP25, FUBP1, SF3A3, TPP2, IPO4, PPIH, DNAJB1, SRSF1, CWC27, MCM3AP, GEMIN7, ILF3, METTL3, MBNL1, TRAP1, PPIL4, CWC22, SATB1, NUDT21, HSPA12A, ILF2, HNRNPK, KPNA4, STRBP, SYMPK, RBM25, SFPQ, HYPK, SRSF4, SF3B6, CELF1, LSM10, HNRNPH1, LSM8, EWSR1, THOC2, SMNDC1, SF3B5, HNRNPDL, GTF2F2, SNRNP27, BAG3, PRPF3, CTNNBL1, NONO, PCBP1, PRPF4, POLR2A, NUP153, SNRPD1
Column: jhd-11-jhd220538-s002.xlsx-Cluster_3-Unnamed_89
Caption: the functional consequence of the interaction. This Htt protein interaction data is compiled in **Supplementary Table 1**  Supplementary Table 1  Click here for additional data file

Genes (69): SRSF2, RBM39, ALYREF, LIN28A, DNAJC1, SYMPK, HSPA2, CELF1, RAN, NONO, HYPK, RBM17, MBNL1, WBP4, SRSF1, MAGOH, SOWAHC, RBM14, NAA15, SNRNP27, SF3A3, FUBP1, SART1, TAF15, PPIL1, LSM8, MCM3AP, ILF3, METTL3, HSPA1A, SF3B5, SLC2A13, CHTOP, AGO2, PRPF3, USP25, CWC27, SRRM2, SF3B4, SRSF4, LSM10, CCNL1, CWC15, RBMX, SYNCRIP, XPO5, PSPC1, RBM25, SUMO2, PPIL4, TSLIG3A, SNRPD2, SMNDC1, HNRNPAB, SNRPE, SFPQ, RBM8A, SNRPD1, PPID, POLR2A, PCBP1, THOC2, HNRNPDL, NUDT21, ILF2, DNAJC8, HSPB8, HNRNPA2B1, SNRPG
Column: jhd-11-jhd220538-s002.xlsx-Cluster_3-Unnamed_90
Caption: the functional consequence of the interaction. This Htt protein interaction data is compiled in **Supplementary Table 1**  Supplementary Table 1  Click here for additional data file

Paper: PMC9484122 (part 3 of 6)
